Source: Rummagene, which extracts columns of genes from supplementary tables. Genes are given as human symbols even where the study used another organism, and not in the table's order.

Genes (1140): AAMP AAR2 AARS1 AATF ABCB7 ABCE1 ABCF1 ABT1 ACO2 ACTB ACTG1 ACTL6A ACTR10 ACTR2 ADSL AFG2A AFG3L2 AHCTF1 AK6 AKIRIN2 AKR1B15 AKTIP ALDOA ALG11 ALG2 ALYREF ANAPC1 ANAPC10 ANAPC11 ANAPC2 ANAPC5 ANKLE2 ANLN AP1G1 AP2S1 AP3S1 AQR ARCN1 ARIH1 ARL2 ARMC7 ARPC3 ARPIN-AP3S2 ASCC3 ASH2L ATP2A2 ATP5F1A ATP5F1B ATP5F1D ATP5MJ ATP5PB ATP6V0C ATP6V0D1 ATP6V1A ATP6V1B2 ATP6V1E1 ATP6V1H ATXN10 AURKB BANF1 BAZ1B BBS5 BCAS2 BCL2L2-PABPN1 BCLAF1 BDP1 BIRC5 BMPR1A BMS1 BNIP1 BOP1 BORA BRF1 BRF2 BUB1 BUB3 BUD23 BUD31 BYSL C18orf21 C1D CACTIN CAD CAPZA2 CAPZB CARS1 CCDC172 CCDC38 CCDC59 CCDC77 CCDC82 CCDC90B CCNA2 CCNK CCT2 CCT3 CCT4 CCT5 CCT6A CCT7 CCT8 CD3D CD9 CDC123 CDC16 CDC20 CDC23 CDC26 CDC27 CDC37 CDC45 CDC5L CDC6 CDC7 CDC73 CDCA8 CDK1 CDK11A CDK7 CDK9 CDT1 CDX2 CENPA CENPC CENPE CENPI CENPK CENPM CENPN CENPQ CENPW CEP104 CFAP298 CFL1 CHAF1A CHAF1B CHCHD4 CHEK1 CHERP CHMP2A CIAO1 CIAO2B CIAO3 CIAPIN1 CINP CKAP5 CKS2 CLEC2B CLNS1A CLP1 CLTC CMIP CNOT3 COIL COPA COPB1 COPB2 COPE COPG1 COPS2 COPS4 COPS5 COPS6 COPS8 COPZ1 COX7B COX7C CPSF1 CPSF2 CPSF3 CRCP CSE1L CSNK1A1 CSNK2B CSTF3 CTCF CTDP1 CTNNB1 CTNNBL1 CTPS1 CUL3 CWC22 CYB5R4 CYCS DAD1 DARS1 DBR1 DDB1 DDOST DDX10 DDX18 DDX20 DDX41 DDX47 DDX49 DDX5 DDX51 DDX54 DDX56 DDX59 DDX6 DEFB103A DEFB129 DEFB4A DENR DEXI DHDDS DHFR2 DHPS DHX15 DHX16 DHX36 DHX37 DHX9 DKC1 DMAP1 DNAJA1 DNAJC8 DNM2 DONSON DPH3 DTL DTYMK DUT DYNC1H1 DYNC1I2 EAPP ECD ECT2 EED EEF1A1 EEF1E1 EEF1G EEF2 EFTUD2 EGR2 EIF1 EIF1AX EIF2B2 EIF2B3 EIF2B4 EIF2B5 EIF2S1 EIF2S2 EIF2S3 EIF3A EIF3B EIF3C EIF3CL EIF3D EIF3F EIF3G EIF3I EIF3J EIF3M EIF4A1 EIF4A3 EIF4E EIF4G1 EIF5 EIF5A EIF5AL1 EIF5B EIF6 ELL ELOC ELP2 ELP3 ELP4 ELP5 ENY2 EPRS1 ERCC2 ERCC3 ERGIC2 ERH ERI1 ESF1 ESPL1 ESS2 ETF1 EWSR1 EXOC3 EXOC8 EXOSC2 EXOSC3 EXOSC4 EXOSC6 EXOSC7 EXOSC9 EXTL2 FAM133B FAM25A FAM3B FAM86B1 FARSA FARSB FASN FAU FBL FBXO11 FBXO5 FBXW11 FCF1 FDPS FDX2 FER FLCN FLII FNTA FOXD4 FPGS FSAF1 FTH1 FURIN GABPA GABPB1 GAK GEMIN5 GEMIN7 GFPT1 GGPS1 GGTLC2 GINS1 GINS2 GINS3 GINS4 GML GMNN GMPPB GMPS GNL2 GOLGA6A GPKOW GPN1 GPN2 GPS1 GRK2 GRPEL1 GTF2A1L GTF2A2 GTF2B GTF2E1 GTF2E2 GTF2H1 GTF2H2C GTF2H4 GTF3C1 GTPBP4 GUK1 GYPE H2AC14 H2AC17 H2AC18 H2BC11 H2BC13 H2BC18 H2BC21 H2BC3 H2BC5 H2BC9 H3-4 H3C13 H3C14 H3C15 HARS1 HAUS1 HAUS3 HAUS4 HAUS6 HCFC1 HDAC3 HEATR1 HEPN1 HGS HIGD1A HINFP HMGCS1 HMGN5 HNRNPC HNRNPK HNRNPL HNRNPU HPF1 HSBP1 HSF2 HSPA8 HSPA9 HSPE1 IARS1 IDI1 IGBP1 IGF1R IMP3 IMP4 INTS1 INTS11 INTS2 INTS3 INTS4 INTS6 INTS7 INTS9 IPO11 IPO13 IPO7 IREB2 IRF2BP2 IRS2 ISCA1 ISCA2 ISCU ISG20L2 KARS1 KAT8 KBTBD2 KCMF1 KCNA2 KDM5C KIF11 KIF14 KIF23 KIN KLF5 KPNB1 KRR1 KRTAP4-11 KRTAP4-2 KRTAP4-7 KRTAP5-10 KRTAP5-11 KRTAP5-3 KRTAP5-6 KRTAP9-2 KRTAP9-4 KRTAP9-6 LARS1 LAS1L LCE1A LCE1E LCE1F LCE2A LCE2C LCE5A LDHA LETM1 LIN52 LIN9 LLPH LONP1 LSG1 LSM2 LSM3 LSM4 LSM5 LSM6 LSM7 LTO1 LUC7L3 LYRM4 LYRM7 MACROD2 MAD2L1 MAGOH MAGOHB MAK16 MASTL MAT2A MAX MCM2 MCM3 MCM3AP MCM4 MCM5 MCM6 MCM7 MCTS1 MDM2 MDN1 MEAF6 MED10 MED11 MED12 MED14 MED19 MED20 MED22 MED23 MED27 MED28 MED30 MED31 MED6 MED7 MEPCE METAP1 METTL18 MICOS10 MIOS MIS12 MIX23 MLST8 MMS22L MPHOSPH10 MPHOSPH6 MRPL43 MRPS10 MRPS18A MRTO4 MTBP MTREX MVD MYB MYC MYH9 MZT1 NAA10 NAA38 NAA50 NAPA NAPG NARS1 NAT10 NCAPD2 NCAPG NCAPH NCBP1 NCBP2 NCDN NDC80 NDOR1 NDUFA5 NDUFB10 NDUFB3 NDUFB9 NDUFS2 NDUFS5 NEDD1 NEDD8 NFYB NFYC NGDN NHP2 NIFK NIP7 NKAP NLE1 NMD3 NOC2L NOL10 NOL12 NOL6 NOL9 NOM1 NOP14 NOP16 NPAT NPIPA5 NPLOC4 NRBP1 NRF1 NSA2 NSF NSL1 NUBP1 NUBP2 NUDC NUDT21 NUDT4 NUF2 NUFIP1 NUP133 NUP155 NUP160 NUP205 NUP214 NUP88 NUP98 NUS1 NUTF2 NVL OGT OPA1 ORC4 ORC6 PA2G4 PABPN1 PAFAH1B1 PAK1IP1 PAM16 PCBP1 PCBP2 PCID2 PCNA PCYT1A PDCD11 PDCD2 PDCD7 PDPK1 PDRG1 PES1 PFDN2 PFDN6 PFN1 PGAM4 PHAX PHB1 PHB2 PHF5A PI4KB PIGH PIK3CA PISD PKMYT1 PLA2G10 PLGLB2 PLK1 PLK4 PLRG1 PMF1 PMF1-BGLAP PMPCA PNISR PNO1 POLA2 POLD1 POLD2 POLD3 POLE POLR1B POLR1C POLR1F POLR2A POLR2B POLR2C POLR2D POLR2E POLR2F POLR2G POLR2H POLR2K POLR2L POLR3A POLR3B POLR3C POLR3F POLR3H POLR3K POMP POP5 POTEI PPAN PPAT PPIA PPIL2 PPP1R10 PPP1R11 PPP1R7 PPP1R8 PPP3CB PPP4C PPP4R2 PPP4R3A PPWD1 PRAMEF1 PRAMEF5 PRAMEF6 PRB1 PRC1 PRELID1 PRELID3B PRIM1 PRKAG2 PRKRA PRMT1 PRMT5 PRPF18 PRPF19 PRPF31 PRPF38A PRPF38B PRPF4 PRPF40A PRPF6 PRPF8 PRR14L PSMA1 PSMA2 PSMA3 PSMA4 PSMA5 PSMA6 PSMA7 PSMB1 PSMB3 PSMB4 PSMB5 PSMB6 PSMB7 PSMC1 PSMC3 PSMC4 PSMC6 PSMD12 PSMD14 PSMD2 PSMD3 PSMD4 PSMD6 PSMG2 PSMG3 PSMG4 PTMA PTMS PTPN11 PUF60 PWP2 RAB10 RAB6C RABGGTA RABGGTB RABL2A RAC1 RACGAP1 RACK1 RAD17 RAD51 RAD51C RAMAC RAN RANGAP1 RARS1 RBBP6 RBBP8 RBM14 RBM17 RBM22 RBM39 RBM48 RBM8A RBMX RBMX2 RBX1 RCC1 RCL1 RCN1 RCOR1 RFC2 RFC3 RFC4 RFC5 RFT1 RGPD6 RHEB RHEX RHOQ RICTOR RINT1 RIOK1 RIOK2 RMP64 RNF113A RNGTT RNMT RNPS1 RPA1 RPA2 RPA3 RPAP1 RPF1 RPF2 RPGRIP1L RPL10A RPL11 RPL12 RPL13 RPL13A RPL14 RPL15 RPL17 RPL18 RPL18A RPL19 RPL21 RPL22 RPL23 RPL23A RPL24 RPL26 RPL27 RPL27A RPL28 RPL29 RPL3 RPL30 RPL31 RPL32 RPL34 RPL35 RPL35A RPL36 RPL36A RPL37 RPL37A RPL38 RPL4 RPL5 RPL6 RPL7 RPL7A RPL7L1 RPL8 RPLP0 RPLP1 RPLP2 RPP14 RPP21 RPP38 RPP40 RPS10 RPS11 RPS12 RPS13 RPS14 RPS15 RPS15A RPS16 RPS18 RPS19 RPS2 RPS20 RPS21 RPS23 RPS24 RPS27A RPS28 RPS3 RPS4X RPS5 RPS6 RPS7 RPS8 RPS9 RPSA RRAGC RRM1 RRM2 RRN3 RRP1 RRP15 RRP7A RRS1 RSL1D1 RSL24D1 RTF2 RUVBL1 RUVBL2 S100G SACM1L SAE1 SAP30BP SART3 SBDS SCAF11 SCD SCFD1 SDAD1 SDE2 SDHC SEC13 SEC61A1 SEC61G SEH1L SF1 SF3A1 SF3A2 SF3A3 SF3B2 SF3B3 SF3B4 SF3B5 SF3B6 SFPQ SFTA2 SHOC2 SIN3A SLC25A3 SLC39A7 SLC44A3 SLC4A7 SLC9B1 SLU7 SMAD4 SMARCA5 SMARCB1 SMARCE1 SMC1A SMC2 SMC4 SMC5 SMG5 SMG6 SMIM3 SMNDC1 SMS SMU1 SNAP23 SNAPC1 SNAPC2 SNAPC4 SNRNP200 SNRNP25 SNRNP27 SNRNP35 SNRNP48 SNRNP70 SNRPA1 SNRPB SNRPB2 SNRPC SNRPD1 SNRPD2 SNRPD3 SNRPE SNRPF SNRPG SNU13 SNUPN SNW1 SOD1 SON SPANXA2 SPANXC SPATA4 SPC24 SPC25 SPCS3 SPDL1 SPINT1 SPOUT1 SRBD1 SRFBP1 SRP19 SRP54 SRP72 SRP9 SRSF1 SRSF11 SRSF2 SRSF3 SRSF6 SRSF7 SS18L2 SSB SSRP1 SSU72 SSX2 STN1 STX4 STXBP3 SUDS3 SUPT16H SUPT6H SUV39H2 SUZ12 SYMPK TAF12 TAF1A TAF1B TAF1D TANGO6 TARS1 TAS2R42 TAS2R46 TBCA TBL3 TBP TCEAL7 TCF7L2 TCOF1 TCP1 TERF1 TEX9 TFB2M TFIP11 TFRC TGS1 THAP1 THAP5 THG1L THOC1 THOC2 THOC3 THOC5 THOC7 TICAM2 TICRR TIMM10 TIMM22 TIMM9 TINF2 TIPIN TIPRL TMA16 TMED10 TMEM11 TNPO3 TOMM20 TOMM22 TOMM40 TONSL TOP1 TOP2A TOP3A TOPBP1 TP53RK TPR TPRKB TPT1 TPX2 TRAPPC1 TRAPPC11 TRAPPC3 TRAPPC5 TRAPPC8 TRIAP1 TRIM49D1 TRMT112 TRNT1 TRRAP TSG101 TSR2 TTC1 TTC27 TTC4 TTI1 TTI2 TTK TUBA1C TUBB4B TUBG1 TUBG2 TUBGCP2 TUBGCP4 TUBGCP5 TUBGCP6 TUT1 TXNL4A U2AF1 U2AF2 U2SURP UBA1 UBA52 UBAP1 UBB UBE2I UBE2M UBL5 UBTF UFD1 UGT2B15 UPF1 UPF2 UQCRFS1 UQCRH URI1 URM1 USP39 UTP11 UTP15 UTP18 UTP20 UTP25 UTP4 UTP6 UXT VARS1 VCP VCY VDAC2 VIRMA VNN2 VPS16 VPS25 VPS28 WAPL WARS1 WDHD1 WDR1 WDR12 WDR18 WDR25 WDR33 WDR36 WDR43 WDR46 WDR70 WDR73 WDR75 WDR77 WDR82 WEE1 WFDC11 WFDC13 WTAP XAB2 XRCC2 XRCC6 XRN2 YAE1 YARS1 YBX1 YEATS4 YJU2 YKT6 YRDC YTHDC1 YWHAE ZBTB11 ZBTB17 ZBTB35 ZCCHC9 ZCRB1 ZMAT2 ZMAT5 ZNF267 ZNF285 ZNF320 ZNF335 ZNF404 ZNF407 ZNF429 ZNF486 ZNF559 ZNF596 ZNF91 ZNG1A ZNHIT2 ZPR1 ZWINT
Column: Table_4.xlsx-Fitness_genes_in_HT55-genes
Caption: three cell lines were set as fitness genes in COAD ( Figure 3G and **Supplementary Table 4**)  Fitness genes in COAD  Click here for additional data file

Genes (1140): AAMP AATF ABCB1 ABCB7 ABCE1 ABCF1 ACSL5 ACTL6A ACTR10 ACTR2 ACTR3 ACTR6 ADIPOR1 AFF4 AFG2B AFG3L2 AHCTF1 AK6 AK9 AKIRIN2 AKR1B15 ALG1 ALG11 ALG14 ALG2 ALG8 AMOT AMY1B ANAPC1 ANAPC4 ANGPTL3 ANKLE2 ANKRD36 AP1S2 AP2S1 APIP AQR ARCN1 ARF6 ARHGAP1 ARHGAP11A ARHGAP11B ARHGAP5 ARHGDIA ARHGEF7 ARIH1 ARL2 ARL2BP ARPC2 ARPC3 ARPC4 ARPC5 ATF4 ATG3 ATG4C ATP1A1 ATP2A2 ATP5F1A ATP6V0C ATP6V0D1 ATP6V1A ATP6V1B2 ATP6V1C1 ATP6V1D ATP6V1E1 ATR AURKB BANF1 BANK1 BAZ1B BCCIP BCL2L1 BCLAF1 BIRC5 BMI1 BMP5 BMS1 BNIP1 BNIP3 BOP1 BRCA1 BRD8 BRF1 BRIX1 BSCL2 BUB1 BUB3 BUD23 BUD31 BYSL C17orf75 C19orf53 C1D C2orf76 C4orf51 CACNG3 CALM2 CAPZB CARS1 CC2D2B CCNB1 CCNE2 CCNH CCNK CCT2 CCT3 CCT4 CCT5 CCT7 CCT8 CD163 CDC123 CDC16 CDC20 CDC23 CDC26 CDC27 CDC37 CDC45 CDC5L CDC7 CDC73 CDCA8 CDIPT CDK1 CDK4 CDK7 CDK9 CDT1 CEND1 CENPA CENPC CENPE CENPI CENPM CENPN CEP192 CEP44 CFHR2 CFLAR CHD4 CHEK1 CHERP CHMP2A CHMP3 CHMP4B CHMP6 CIAO2B CIAO3 CIMAP3 CINP CKAP5 CLNS1A CLP1 CLXN CMPK1 CNEP1R1 CNOT3 CNOT7 COPA COPB1 COPB2 COPE COPS2 COPS5 COPS6 COPS8 COPZ1 COX7C CPA6 CPSF2 CPSF3 CPSF4 CPSF6 CRCP CRISP2 CRNKL1 CSE1L CSNK1A1 CSNK2A3 CSRP2 CTCF CTDP1 CTNNB1 CUL3 CWC22 CXCL11 CYCS CYP2C18 DAD1 DARS1 DBF4 DBR1 DCTN4 DDB1 DDIT4L DDOST DDX10 DDX18 DDX19A DDX21 DDX27 DDX3X DDX42 DDX46 DDX47 DDX49 DDX51 DDX52 DDX54 DDX55 DDX56 DDX6 DEFB103A DEFB118 DENR DGCR8 DHDDS DHFR DHX36 DHX37 DHX8 DHX9 DIMT1 DIS3 DKC1 DLG5 DMAP1 DNAJA3 DNAJC17 DNAJC8 DNLZ DNM2 DNMT1 DPAGT1 DPY19L2 DRD5 DROSHA DSTN DTL DUT DUXA DYNC1H1 DYNC1I2 DYNLRB1 ECD EEF1B2 EEF2 EFTUD2 EIF1AX EIF2B1 EIF2B2 EIF2B3 EIF2B4 EIF2B5 EIF2S1 EIF2S2 EIF2S3 EIF3B EIF3D EIF3E EIF3F EIF3G EIF3I EIF4A1 EIF4A3 EIF4E EIF4G2 EIF5B ELAC2 ELAVL1 ELL ELMO2 ELOB ELOC ELOVL4 EMC7 ENY2 EPRS1 ERCC2 ERCC3 ERH ERVW-1 ESPL1 ETF1 ETNPPL EWSR1 EXOC2 EXOC3 EXOSC2 EXOSC3 EXOSC4 EXOSC6 EXOSC9 EXTL2 FAM133B FAM168A FAM169A FAM32A FAM3B FAM86B1 FAR2 FARSA FARSB FAU FBL FBXL3 FBXO5 FCF1 FIP1L1 FNTA FNTB FOCAD FOSL1 FPR1 FSAF1 FTSJ3 GABPB1 GCA GCOM1 GEMIN8 GET1 GGPS1 GINS1 GINS2 GML GMPPB GNL2 GNL3 GNL3L GOLGA6A GPN1 GPN2 GPS1 GRWD1 GRXCR2 GSTA2 GSTA5 GSTCD GTF2A1 GTF2B GTF2E1 GTF2E2 GTF2H2C GTF2H4 GTF2IRD2 GTF2IRD2B GTF3C2 GTPBP4 GUCA1C GUK1 GYPB GYPE GZMH H2AC14 H2AC15 H2AC16 H2AC17 H2BC11 H2BC12 H2BC13 H2BC15 H2BC21 H2BC3 H2BC5 H2BC9 H3C13 H3C14 HARS1 HAUS1 HAUS3 HAUS5 HAUS6 HAUS7 HCFC1 HDAC3 HEATR1 HINFP HJURP HLA-DRB5 HLTF HMGCR HMGCS1 HMHB1 HNRNPC HNRNPK HNRNPL HNRNPU HSBP1 HSP90B1 HSPA8 HSPA9 HSPD1 HSPE1 HTATSF1 HUWE1 HYOU1 ICE1 ICOS IFITM3 IFNA5 IFT52 IGBP1 IGF1R IK ILF3 IMP3 INCENP INO80 INSL5 INTS11 INTS12 INTS2 INTS3 INTS6 INTS8 INTS9 IPO11 ISCU ISG20L2 ISY1 ISY1-RAB43 ITGAV ITGB5 JPT1 KANSL2 KARS1 KAT8 KCMF1 KDELR3 KIF11 KIF18A KIF23 KIF2A KIF4A KPNB1 KRR1 KRT83 KRTAP19-6 KRTAP4-11 KRTAP4-2 KRTAP4-8 KRTAP4-9 KRTAP5-10 KRTAP5-6 LARS1 LAS1L LCE1F LCE2B LCE2D LDHA LIMS1 LIMS3 LMNA LONP1 LRR1 LRRTM4 LSG1 LSM2 LSM3 LSM4 LSM5 LSM6 LSM7 LTV1 LUC7L3 LY75-CD302 LYPLAL1 MAD2L1 MAGOH MAK16 MAP3K7 MAPK1 MASTL MAT2A MATR3 MBTPS1 MBTPS2 MCUB MDH1 MDM2 MDN1 MED11 MED14 MED20 MED21 MED22 MED27 MED28 MED30 MED31 MED4 MED6 MEMO1 METAP1 METTL14 METTL16 MFAP1 MICOS10 MIMS1 MIS12 MLST8 MOB4 MPHOSPH10 MRGBP MRPL43 MRPL50 MST1 MT1E MTBP MTMR6 MTOR MTREX MVD MYC NAA30 NAA38 NAA50 NAMPT NAPA NARS1 NAT10 NBAS NCAPD2 NCAPD3 NCAPG2 NCAPH2 NCBP2 NCKAP1 NDC80 NDUFAB1 NDUFB1 NDUFC2-KCTD14 NDUFS5 NEDD1 NEK3 NFS1 NGDN NHP2 NIFK NIP7 NLE1 NMD3 NNMT NOB1 NOC2L NOC4L NOL10 NOL11 NOL12 NOL6 NOP16 NOP2 NOP56 NPAT NPIPA5 NPLOC4 NRDE2 NREP NRF1 NSA2 NSF NTAN1 NUBP1 NUCB2 NUCLEOLIN NUDT21 NUF2 NUP155 NUP160 NUP214 NUP43 NUP85 NUP88 NUP93 NUS1 NUTF2 NVL NXF2 NXF3 NXPE1 OCRL OGT ORC6 OTUD4 PAFAH1B1 PAK1IP1 PAK2 PAM16 PARP14 PCBP1 PCBP2 PCDH11X PCDHA10 PCNA PCNP PCYT1A PDAP1 PDCD11 PDCD2 PDCL3 PDE1A PDHA2 PDPK1 PDRG1 PELP1 PES1 PFDN1 PFDN2 PFDN4 PFDN5 PFDN6 PFN1 PGAM1 PGAM4 PGBD1 PGGT1B PGM3 PHB1 PHB2 PHF5A PHYHD1 PIGB PIGY PIK3C3 PIK3CB PINK1 PKMYT1 PKN2 PLGLB2 PLK1 PMF1 PMF1-BGLAP PMPCB PNO1 POGLUT2 POLA2 POLD1 POLD3 POLE POLE2 POLE3 POLR1A POLR1C POLR1F POLR2A POLR2B POLR2C POLR2D POLR2E POLR2F POLR2G POLR2I POLR2K POLR2L POLR3A POLR3B POLR3K POMP POP4 POP5 POTEJ PPAN PPIAL4G PPIL2 PPIL4 PPP1CB PPP1R11 PPP1R12A PPP1R2 PPP1R7 PPP2CA PPP2R3C PPP4C PPWD1 PRAMEF5 PRAMEF6 PRELID3B PRIM1 PRKAG1 PRMT1 PRPF31 PRPF38A PRPF40A PRRC1 PRXL2A PSMA1 PSMA2 PSMA3 PSMA4 PSMA5 PSMA6 PSMA7 PSMB1 PSMB2 PSMB3 PSMB4 PSMB5 PSMB6 PSMB7 PSMC1 PSMC2 PSMC3 PSMC6 PSMD11 PSMD12 PSMD2 PSMD3 PSMD4 PSMD6 PSMD7 PSMD8 PSMG3 PSMG4 PTMA PTPA PTPN20 PTTG1 PUF60 PUS7 PWP1 PWP2 PYURF RAB1B RAB28 RABGGTB RAC1 RACGAP1 RACK1 RAD1 RAD17 RAD21 RAD51 RADX RAMAC RAN RANGAP1 RASA4 RASA4B RBBP5 RBM14 RBM17 RBM22 RBM39 RBMX RBMX2 RCC1 RCL1 RCN1 RCN2 RCOR1 RESF1 REST RFC5 RFT1 RGPD4 RGPD6 RHEB RHOA RINT1 RIOK1 RIOK2 RNF113A RNF20 RNGTT RNMT RNPC3 RNPS1 RPA1 RPA2 RPA3 RPAP1 RPAP2 RPF2 RPGRIP1L RPL10A RPL11 RPL12 RPL13 RPL13A RPL14 RPL15 RPL17 RPL18 RPL18A RPL19 RPL21 RPL22L1 RPL23 RPL23A RPL26 RPL27 RPL27A RPL28 RPL3 RPL31 RPL32 RPL34 RPL35 RPL35A RPL36 RPL36A RPL37 RPL37A RPL4 RPL5 RPL6 RPL7 RPL7A RPL7L1 RPL8 RPLP0 RPLP1 RPLP2 RPP21 RPP38 RPS11 RPS12 RPS13 RPS14 RPS15 RPS15A RPS16 RPS18 RPS19 RPS2 RPS20 RPS21 RPS23 RPS24 RPS25 RPS27A RPS28 RPS29 RPS3 RPS4X RPS5 RPS6 RPS7 RPS8 RPS9 RPSA RPTOR RRM1 RRM2 RRN3 RRP12 RRP15 RRP7A RRP9 RRS1 RSL1D1 RSPH10B2 RSPO2 RTCB RTF1 RTF2 RUMY4 RUVBL1 RUVBL2 S100A10 S100G SACM1L SARNP SART3 SASS6 SBDS SBNO1 SCAP SCD SCFD1 SDAD1 SDE2 SDHC SDHD SEC13 SEC61A1 SEC61G SEH1L SEMA3D SENP6 SETD1A SF1 SF3A2 SF3A3 SF3B1 SF3B3 SF3B5 SF3B6 SFPQ SIN3A SKA1 SKA3 SKAP2 SKIC8 SKP1 SLC25A40 SLC25A5 SLC25A53 SLC29A2 SLC35B1 SLC7A5 SLC9B1 SLF1 SLFN5 SMAGP SMARCA5 SMC1A SMC2 SMC4 SMC5 SMC6 SMG1 SMG5 SMG6 SMIM19 SMNDC1 SMU1 SNAPC1 SNAPIN SNF8 SNRNP200 SNRNP25 SNRNP35 SNRNP48 SNRNP70 SNRPA1 SNRPD1 SNRPD2 SNRPD3 SNRPE SNRPF SNRPG SNU13 SNW1 SNX13 SOD1 SPC25 SPCS3 SPDL1 SPIC SPIN2A SPINK6 SPOPL SPOUT1 SRBD1 SRCAP SREK1 SRP19 SRP54 SRP72 SRP9 SRSF1 SRSF11 SRSF2 SRSF3 SRSF7 SS18L2 SSB SSBP2 SSRP1 SSU72 SSX2 SSX4 STAG1 STARD5 STK11 STK3 STRAP STX19 SUCLA2 SUCNR1 SUDS3 SUMO2 SUPT16H SUPT4H1 SUPT5H SUPT6H TAAR1 TAF1 TAF12 TAF2 TARS1 TAS2R30 TBC1D10B TBCA TBCB TBL3 TCEAL7 TCP1 TEAD1 TFIP11 THAP12 THAP5 THOC2 THOC7 TICRR TIMM44 TINF2 TIPARP TIPRL TLK2 TM9SF2 TMA16 TMEM183A TMEM243 TMEM41B TMPRSS11A TNPO3 TOMM40 TOP1 TOP2A TP53RK TPCN1 TPI1 TPT1 TPX2 TRAF3 TRAPPC11 TRAPPC2 TRAPPC3 TRAPPC5 TRIM49D1 TRIM73 TRIM77 TRMT112 TRMT5 TRRAP TSG101 TSR1 TSR2 TTC27 TTK TUBA1B TUBA1C TUBB TUBB8 TUBD1 TUBE1 TUBG1 TUBG2 TUBGCP3 TUBGCP4 TUBGCP5 TUT1 TWF1 TXN TXNDC9 TXNL4A U2AF1 U2AF2 U2SURP UBA52 UBAP1 UBE2C UBE2D3 UBE2F UBE2G2 UBE2H UBE2I UBE2L3 UBE2N UBL5 UBR4 UBTF UBXN2B UCHL5 UGT1A6 UGT1A9 UPF1 UPF2 URI1 USP17L5 USP37 USP39 USP5 UTP11 UTP14A UTP15 UTP20 UTP4 UTP6 UXT VARS1 VCP VCX VMP1 VN1R1 VNN2 VPS25 VPS29 WARS1 WBP1 WDHD1 WDR12 WDR18 WDR25 WDR3 WDR33 WDR43 WDR46 WDR70 WDR74 WDR75 WDR77 WDR82 WEE1 WFDC13 WFDC9 XAB2 XPO1 XRCC5 XRCC6 XRN1 XRN2 YAE1 YARS1 YBX1 YEATS4 YRDC ZBTB11 ZBTB35 ZCCHC9 ZCRB1 ZKSCAN5 ZNF141 ZNF148 ZNF284 ZNF37A ZNF479 ZNF569 ZNF705D ZNF727 ZNF730 ZNF763 ZNF780A ZNF85 ZNF98 ZNHIT6 ZRSR2
Column: Table_4.xlsx-Fitness_genes_in_MDST8-genes
Caption: three cell lines were set as fitness genes in COAD ( Figure 3G and **Supplementary Table 4**)  Fitness genes in COAD  Click here for additional data file

Genes (13): ABCE1 ACTG1 CCT6A DDOST NIFK NLE1 RFT1 RHOQ RRP12 TUBA1C UBE2N UTP18 YRDC
Column: Table_5.docx-0-Gene
Caption: reported to play roles in tumor growth, cell cycle, migration, metastasis, and prognosis ( **Supplementary Table 5**)  DEGs overlapping with prognostic and fitness genes  Click here for additional data file

Paper: PMC6905401 (part 3 of 3)
